Source: Rummagene, which extracts columns of genes from supplementary tables. Genes are given as human symbols even where the study used another organism, and not in the table's order.

Genes (6): CD4, CXCL10, CXCL11, CXCL9, CXCR3, TBX21
Column: mmc2.docx-4-Name

Paper: PMC11840482
